Paper: PMC9086936
Gene lists read by software from the paper's tables and supplementary files (Rummagene). Names were converted to human gene symbols, whatever the organism studied; row order is not kept.

Column: JOE-21-0280.nxml--Upstream_regulator
Caption: key transcriptional regulators of cholesterol metabolism, constitutive androstane receptor (CAR: Nr1i3) and PXR (Nr1i2) (**Table 1A**)  Top 10 upstream regulators in Akr1d1–/– liver predicted by ingenuity pathway analysis (IPA). IPA of liver RNA-Seq identified core metabolic transcription factors as upstream regulators of the hepatic response to Akr1d1 deletion. In mature (30 weeks) females, IPA predicted activation of PXR and CAR signalling (A). In mature (30 weeks) males, IPA predicted activation of STAT5B and RXRα signalling and inhibition of PPARα and PPARγ signalling (B). Activation z-score infers activation status of predicted regulators. Overlap P value measures overlap between the data set genes and genes known to be regulated by the transcriptional regulator. Analysis was performed on RNA-Seq data from n = 10 mice(A) FemaleTriadimefonPORNR1I32,4,5,2’,4’,5’-hexaclorobhenylRORCNR1I2PhenobarbitalRORA1,4-bis[2-(3,5-dichloropyridyloxy)]benzenePregnenolone carbonitrile(B) MaleNFE2L2TNFSTAT5B1,2-dithiol-3-thionePirinixic acidPPARAPPARGRXRATFRCCiprofibrate
Genes (12): NFE2L2, NR1I2, NR1I3, POR, PPARA, PPARG, RORA, RORC, RXRA, STAT5B, TFRC, TNF
